Source: Rummagene, which extracts columns of genes from supplementary tables. Genes are given as human symbols even where the study used another organism, and not in the table's order.

Genes (12): APOA1, APOA2, APOA4, APOB, APOC3, APOE, APOL1, HRG, PON1, SAA1, SAA4, SERPINA1
Column: nn9b03824.nxml--Unnamed_2
Caption: Mass spectrometry was used to characterize the corona composition (Figure 1C, **Table 1**)  List of the Most Abundant Proteins Identified in the Corona Formed on 50 nm Silica Nanoparticles in Low and High Serum Content (LC and HC, Respectively)agene nameAPOA1HRGSAA4APOEAPOA2APOBA1ATPON1APOA4TTHYALBUAPOL1IGKCSAA1APOC3

Paper: PMC6812477
